Source: Rummagene, which extracts columns of genes from supplementary tables. Genes are given as human symbols even where the study used another organism, and not in the table's order.

Genes (13): AP1AR ATXN7L2 CLDN3 CNTROB ENTPD1 GSTM3 IVL MRPL35 PLCZ1 PLK2 RAD52 SLC13A2 SOX9
Column: EMS117977-supplement-Supplementary_Data2.xlsx-6235_preselected_GeneSets-Unnamed_1190
Caption: run the final BubbleMap analysis, we used a total of 24 selected gene sets (**Supplementary Data 2**)

Genes (15): AIF1 ATP5PB C1orf54 DOP1B DPP3 GEMIN8 IL1A LHX1 LRFN5 NRK SCGB1A1 SLC1A4 SMAP2 TPRG1 UGT2B15
Column: EMS117977-supplement-Supplementary_Data2.xlsx-6235_preselected_GeneSets-Unnamed_1191
Caption: run the final BubbleMap analysis, we used a total of 24 selected gene sets (**Supplementary Data 2**)

Genes (13): CA7 CDC42 CTSC DMD EDEM1 HAVCR2 IL21 LRRC8B MED14 NEU2 NOL7 PLA2G10 XIRP1
Column: EMS117977-supplement-Supplementary_Data2.xlsx-6235_preselected_GeneSets-Unnamed_1192
Caption: run the final BubbleMap analysis, we used a total of 24 selected gene sets (**Supplementary Data 2**)

Genes (14): BSCL2 CNTN1 CYP1B1 FAM32A IFNL1 IL36B LHX2 LPL LRFN4 PSMB6 SIGIRR TMEM182 TMEM222 TXNDC15
Column: EMS117977-supplement-Supplementary_Data2.xlsx-6235_preselected_GeneSets-Unnamed_1193
Caption: run the final BubbleMap analysis, we used a total of 24 selected gene sets (**Supplementary Data 2**)

Genes (14): ACOX2 BSCL2 GRIP2 KRTAP8-1 LHX6 MAP6 NBR1 PTPN22 RTF2 RUNX3 SPOCK2 TREML2 TRMT10A ZDHHC6
Column: EMS117977-supplement-Supplementary_Data2.xlsx-6235_preselected_GeneSets-Unnamed_1194
Caption: run the final BubbleMap analysis, we used a total of 24 selected gene sets (**Supplementary Data 2**)

Genes (15): BCOR BIK CPNE8 CTNND1 HLTF ICOS KLK7 LPO NAP1L5 NOX4 SLC4A7 SON TAC1 UBTD1 VAMP5
Column: EMS117977-supplement-Supplementary_Data2.xlsx-6235_preselected_GeneSets-Unnamed_1195
Caption: run the final BubbleMap analysis, we used a total of 24 selected gene sets (**Supplementary Data 2**)

Genes (15): AREL1 CCNA1 CFH DBP HLA-E IL17RB LYZL4 MAFF MASP1 MN1 MRPL32 NFIX PHYH RTN2 SESTD1
Column: EMS117977-supplement-Supplementary_Data2.xlsx-6235_preselected_GeneSets-Unnamed_1196
Caption: run the final BubbleMap analysis, we used a total of 24 selected gene sets (**Supplementary Data 2**)

Genes (14): AP1S2 CALR DYNLT1 EFHC2 OLFM1 PCDHGC3 PCP4 PEX13 PTPN6 ROMO1 SAP18 SLC25A45 SLC6A20 ZCCHC17
Column: EMS117977-supplement-Supplementary_Data2.xlsx-6235_preselected_GeneSets-Unnamed_1197
Caption: run the final BubbleMap analysis, we used a total of 24 selected gene sets (**Supplementary Data 2**)

Genes (15): CD40LG CPNE5 DUSP18 EMC4 GPAM GSTA2 MAP2 MLN PBXIP1 PIP5K1C POU1F1 PRSS50 SNX21 TMEM220 TNIP1
Column: EMS117977-supplement-Supplementary_Data2.xlsx-6235_preselected_GeneSets-Unnamed_1198
Caption: run the final BubbleMap analysis, we used a total of 24 selected gene sets (**Supplementary Data 2**)

Genes (12): ATP6V0A1 BLOC1S3 CD22 CIAO2B CPNE6 ERGIC2 KLF8 KYNU MRPL23 PLAA SPG21 TCF7L2
Column: EMS117977-supplement-Supplementary_Data2.xlsx-6235_preselected_GeneSets-Unnamed_1199
Caption: run the final BubbleMap analysis, we used a total of 24 selected gene sets (**Supplementary Data 2**)

Genes (15): ADCK1 ANGPT1 DLGAP2 DNAI3 ELMO2 HOXB3 HPCAL1 IFNGR2 KLRC2 LGALS1 PSAP PSMF1 RNF41 TRAIP WRN
Column: EMS117977-supplement-Supplementary_Data2.xlsx-6235_preselected_GeneSets-Unnamed_1200
Caption: run the final BubbleMap analysis, we used a total of 24 selected gene sets (**Supplementary Data 2**)

Genes (12): DOK3 HOXB4 MAPKAPK3 NDUFS3 PSMD7 RYBP SLC17A1 SLC25A17 STAT1 SYNPR TRPM2 ZBTB20
Column: EMS117977-supplement-Supplementary_Data2.xlsx-6235_preselected_GeneSets-Unnamed_1201
Caption: run the final BubbleMap analysis, we used a total of 24 selected gene sets (**Supplementary Data 2**)

Genes (14): CD63 CDYL DIO2 DNAI2 DNAJC27 FAM13C HOXB2 MEF2C NDUFA8 P2RY11 PLG POLR3C SFMBT1 SLC44A2
Column: EMS117977-supplement-Supplementary_Data2.xlsx-6235_preselected_GeneSets-Unnamed_1202
Caption: run the final BubbleMap analysis, we used a total of 24 selected gene sets (**Supplementary Data 2**)

Genes (13): DNAAF4 DNASE1L3 DPP9 EPHA5 H3C6 HOXB8 LITAF MRPS15 PRCP RGS12 TIRAP UGGT2 WEE1
Column: EMS117977-supplement-Supplementary_Data2.xlsx-6235_preselected_GeneSets-Unnamed_1203
Caption: run the final BubbleMap analysis, we used a total of 24 selected gene sets (**Supplementary Data 2**)

Genes (14): ADORA2B DIO3 ERBB3 FEZF2 GOT1 HAND1 HOXB6 MAFB MDFI NTRK3 PPP6R1 SELPLG TMEM11 VGLL3
Column: EMS117977-supplement-Supplementary_Data2.xlsx-6235_preselected_GeneSets-Unnamed_1204
Caption: run the final BubbleMap analysis, we used a total of 24 selected gene sets (**Supplementary Data 2**)

Genes (14): BPIFA1 CD274 HOXB5 HOXB9 IFTAP KLRF1 MYC PDE2A PROK2 PSMD10 RASGRP3 STX8 TM2D2 TOP1MT
Column: EMS117977-supplement-Supplementary_Data2.xlsx-6235_preselected_GeneSets-Unnamed_1205
Caption: run the final BubbleMap analysis, we used a total of 24 selected gene sets (**Supplementary Data 2**)

Genes (14): CAPN3 CD200R1L CKLF EPHA7 HOXB6 MUC20 PDZD11 PHF23 PYCARD RXRA SRC TXNDC12 USP18 YME1L1
Column: EMS117977-supplement-Supplementary_Data2.xlsx-6235_preselected_GeneSets-Unnamed_1206
Caption: run the final BubbleMap analysis, we used a total of 24 selected gene sets (**Supplementary Data 2**)

Genes (14): CPNE1 EIF2AK2 FBXL2 FBXO9 GRK6 HGD HTR5A IBA57 MCCC2 NRGN POU3F4 RGS18 SERPINB9 TAFA1
Column: EMS117977-supplement-Supplementary_Data2.xlsx-6235_preselected_GeneSets-Unnamed_1207
Caption: run the final BubbleMap analysis, we used a total of 24 selected gene sets (**Supplementary Data 2**)

Genes (13): ANGPT4 CDK5R1 DHX58 GLDC KCTD12 LIN7A MED1 NBL1 PSD RIT1 SLCO2A1 TBC1D12 TDRD10
Column: EMS117977-supplement-Supplementary_Data2.xlsx-6235_preselected_GeneSets-Unnamed_1208
Caption: run the final BubbleMap analysis, we used a total of 24 selected gene sets (**Supplementary Data 2**)

Genes (14): ADI1 CNPY3 CSF1R GPR173 HFE KCTD15 NAT9 NR1H4 PRR23A RIT2 TACR1 TMEM120A TNFRSF19 TP53AIP1
Column: EMS117977-supplement-Supplementary_Data2.xlsx-6235_preselected_GeneSets-Unnamed_1209
Caption: run the final BubbleMap analysis, we used a total of 24 selected gene sets (**Supplementary Data 2**)

Genes (14): AK2 ANXA11 CMKLR1 CPNE3 ELMO1 ICAM1 MSI2 PPARGC1B RBP2 SAT1 SH3BGRL3 TCF12 TLN1 TRIB1
Column: EMS117977-supplement-Supplementary_Data2.xlsx-6235_preselected_GeneSets-Unnamed_1210
Caption: run the final BubbleMap analysis, we used a total of 24 selected gene sets (**Supplementary Data 2**)

Genes (12): APEX1 ARMC8 CLCN5 GSTT2 KDM6A NDUFV1 PGLYRP4 PLA2G4B PRRT3 RBP1 WIF1 ZNF622
Column: EMS117977-supplement-Supplementary_Data2.xlsx-6235_preselected_GeneSets-Unnamed_1211
Caption: run the final BubbleMap analysis, we used a total of 24 selected gene sets (**Supplementary Data 2**)

Genes (13): AIF1L ASB2 ATP2B1 CD84 CYP11B1 ERP27 GARRE1 KLF4 LTF PIGP PRRX1 TM4SF18 TMEM8B
Column: EMS117977-supplement-Supplementary_Data2.xlsx-6235_preselected_GeneSets-Unnamed_1212
Caption: run the final BubbleMap analysis, we used a total of 24 selected gene sets (**Supplementary Data 2**)

Genes (13): GASK1B GSX1 HMCN1 MAPK14 MSTN PCDH1 PDX1 PF4V1 TAFA1 TLE4 TNIP3 TTC23 WWTR1
Column: EMS117977-supplement-Supplementary_Data2.xlsx-6235_preselected_GeneSets-Unnamed_1213
Caption: run the final BubbleMap analysis, we used a total of 24 selected gene sets (**Supplementary Data 2**)

Genes (13): ASPHD1 CAMK4 CD80 CDC42 DENND2B ERG ERICH6 PDE10A PPARD PPIL6 RTL8A SLC25A37 UBA52
Column: EMS117977-supplement-Supplementary_Data2.xlsx-6235_preselected_GeneSets-Unnamed_1214
Caption: run the final BubbleMap analysis, we used a total of 24 selected gene sets (**Supplementary Data 2**)

Genes (13): AKT1 CCR2 CLCN1 DCAF5 FAM170A FFAR2 GPR171 IL36R KIFBP MYLK MYT1L RFXANK ZNF277
Column: EMS117977-supplement-Supplementary_Data2.xlsx-6235_preselected_GeneSets-Unnamed_1215
Caption: run the final BubbleMap analysis, we used a total of 24 selected gene sets (**Supplementary Data 2**)

Genes (13): BMI1 DMAC2 F2RL1 HAUS4 HOXB7 ICA1 IGSF10 KCNIP1 NLRP2B PEX3 SCGB1A1 UCP2 ZMYND8
Column: EMS117977-supplement-Supplementary_Data2.xlsx-6235_preselected_GeneSets-Unnamed_1216
Caption: run the final BubbleMap analysis, we used a total of 24 selected gene sets (**Supplementary Data 2**)

Genes (13): AFG3L2 AICDA BABAM2 C1QB C3orf80 IL21 KCNIP4 KCNQ5 PLEKHH1 PNLIP TKFC TNXB TRIM25
Column: EMS117977-supplement-Supplementary_Data2.xlsx-6235_preselected_GeneSets-Unnamed_1217
Caption: run the final BubbleMap analysis, we used a total of 24 selected gene sets (**Supplementary Data 2**)

Genes (13): BCHE CEP95 DENND2C FEM1A H3C3 JADE1 KCNH2 KCNJ13 MED26 RANBP2 REEP1 UNC93B1 UTY
Column: EMS117977-supplement-Supplementary_Data2.xlsx-6235_preselected_GeneSets-Unnamed_1218
Caption: run the final BubbleMap analysis, we used a total of 24 selected gene sets (**Supplementary Data 2**)

Genes (12): ATP5F1A GFAP GPX1 GSK3B HSD17B14 LAIR1 PIK3CD PLCB3 REPS2 SOD1 STX7 TACR1
Column: EMS117977-supplement-Supplementary_Data2.xlsx-6235_preselected_GeneSets-Unnamed_1219
Caption: run the final BubbleMap analysis, we used a total of 24 selected gene sets (**Supplementary Data 2**)

Genes (13): ACTR2 ARHGAP6 COX16 FOXN3 HSPH1 LILRB1 NACA OAT PEX5L PLAC1 RRH THBD TLR10
Column: EMS117977-supplement-Supplementary_Data2.xlsx-6235_preselected_GeneSets-Unnamed_1220
Caption: run the final BubbleMap analysis, we used a total of 24 selected gene sets (**Supplementary Data 2**)

Genes (12): ARHGAP5 CD247 CDK7 CKMT1A FANCL GK KDM6A LIPH NEDD8 RTF2 SLC24A4 TNFSF18
Column: EMS117977-supplement-Supplementary_Data2.xlsx-6235_preselected_GeneSets-Unnamed_1221
Caption: run the final BubbleMap analysis, we used a total of 24 selected gene sets (**Supplementary Data 2**)

Genes (13): AMPD3 CNOT7 CYP4F12 POM121C REPS1 SLC24A3 TFRC TMEM207 TMEM62 TNK1 TOGARAM2 VAMP3 ZBED5
Column: EMS117977-supplement-Supplementary_Data2.xlsx-6235_preselected_GeneSets-Unnamed_1222
Caption: run the final BubbleMap analysis, we used a total of 24 selected gene sets (**Supplementary Data 2**)

Genes (13): ATP13A4 EGFR HSD3B7 NUDT7 ORC3 PAK6 PELI1 POU5F1 PPY RAB23 RBFA SLC24A2 TP63
Column: EMS117977-supplement-Supplementary_Data2.xlsx-6235_preselected_GeneSets-Unnamed_1223
Caption: run the final BubbleMap analysis, we used a total of 24 selected gene sets (**Supplementary Data 2**)

Genes (12): ATP6V0D1 BMX CCT7 GNG3 MUC4 PDE1B PTPRU SGMS2 SLC6A9 SPTY2D1 TDO2 WIPF1
Column: EMS117977-supplement-Supplementary_Data2.xlsx-6235_preselected_GeneSets-Unnamed_1224
Caption: run the final BubbleMap analysis, we used a total of 24 selected gene sets (**Supplementary Data 2**)

Genes (13): ATP8B1 BLK CFI GALNT12 H2AC7 KRTAP21-1 ME3 MELTF SDSL SELENOP SHH SLC17A6 STK26
Column: EMS117977-supplement-Supplementary_Data2.xlsx-6235_preselected_GeneSets-Unnamed_1225
Caption: run the final BubbleMap analysis, we used a total of 24 selected gene sets (**Supplementary Data 2**)

Genes (13): AGPAT4 ARRB2 ASPNAT DEFB118 KLK12 MRPL48 PHLPP1 PPP2R5C PRL PRLH RTL10 TEX15 TMEM100
Column: EMS117977-supplement-Supplementary_Data2.xlsx-6235_preselected_GeneSets-Unnamed_1226
Caption: run the final BubbleMap analysis, we used a total of 24 selected gene sets (**Supplementary Data 2**)

Genes (12): ATP8B2 ATXN3 FIGN HGFAC JUND LTA MID2 ROBO1 RTKN SP4 TNFSF4 VSIG10L
Column: EMS117977-supplement-Supplementary_Data2.xlsx-6235_preselected_GeneSets-Unnamed_1227
Caption: run the final BubbleMap analysis, we used a total of 24 selected gene sets (**Supplementary Data 2**)

Genes (13): ALDH6A1 ATM DEFA1B DOK7 HSPA13 KRTAP21-2 MBD6 NEXMIF PF4 SLC17A2 SOX15 TRDMT1 TSPAN33
Column: EMS117977-supplement-Supplementary_Data2.xlsx-6235_preselected_GeneSets-Unnamed_1228
Caption: run the final BubbleMap analysis, we used a total of 24 selected gene sets (**Supplementary Data 2**)

Genes (12): ADRA2C CRH DVL2 ESAM GLI2 HBG2 IL10RB MBD5 ME1 RABL6 SCEL TP53
Column: EMS117977-supplement-Supplementary_Data2.xlsx-6235_preselected_GeneSets-Unnamed_1229
Caption: run the final BubbleMap analysis, we used a total of 24 selected gene sets (**Supplementary Data 2**)

Genes (13): ALDH1A1 ARSD CSK CYBA EGR2 F8 FDXR GPR78 H3C4 KLK3 PDE1A PDIA4 YPEL5
Column: EMS117977-supplement-Supplementary_Data2.xlsx-6235_preselected_GeneSets-Unnamed_1230
Caption: run the final BubbleMap analysis, we used a total of 24 selected gene sets (**Supplementary Data 2**)

Genes (12): CACTIN FCGRT GBA3 GPR176 GRM1 GSC IGF2BP1 IKBKB IL9R MT1E MTF2 RSPH4A
Column: EMS117977-supplement-Supplementary_Data2.xlsx-6235_preselected_GeneSets-Unnamed_1231
Caption: run the final BubbleMap analysis, we used a total of 24 selected gene sets (**Supplementary Data 2**)

Genes (13): AMIGO2 ARHGAP8 CAMLG CCDC6 HTR3A IDH3G N4BP2 NUP214 PADI2 RWDD3 SP8 SULT2A1 TAL1
Column: EMS117977-supplement-Supplementary_Data2.xlsx-6235_preselected_GeneSets-Unnamed_1232
Caption: run the final BubbleMap analysis, we used a total of 24 selected gene sets (**Supplementary Data 2**)

Genes (11): CHRNA9 EPOR HIGD1A INPP5D KPNB1 NFKBIL1 PROK2 RTL10 SPTAN1 TBC1D2B YIPF2
Column: EMS117977-supplement-Supplementary_Data2.xlsx-6235_preselected_GeneSets-Unnamed_1233
Caption: run the final BubbleMap analysis, we used a total of 24 selected gene sets (**Supplementary Data 2**)

Genes (11): ACTL7B ATXN1 CBX5 CD83 FOXF1 MPP4 NKX2-1 NSUN7 SNAPC5 TRIP11 UBIAD1
Column: EMS117977-supplement-Supplementary_Data2.xlsx-6235_preselected_GeneSets-Unnamed_1234
Caption: run the final BubbleMap analysis, we used a total of 24 selected gene sets (**Supplementary Data 2**)

Genes (11): C6orf132 CD1D CNGA1 GRM3 HSD17B8 KLK13 LDB2 MAPK7 MMP23B POLRMT RPL35A
Column: EMS117977-supplement-Supplementary_Data2.xlsx-6235_preselected_GeneSets-Unnamed_1235
Caption: run the final BubbleMap analysis, we used a total of 24 selected gene sets (**Supplementary Data 2**)

Genes (11): CFB CRACD CTU1 DACT1 GABRP KCNE4 LEAP2 POMP SOX10 SZT2 UXS1
Column: EMS117977-supplement-Supplementary_Data2.xlsx-6235_preselected_GeneSets-Unnamed_1236
Caption: run the final BubbleMap analysis, we used a total of 24 selected gene sets (**Supplementary Data 2**)

Genes (11): CDK14 CEP112 CYP7A1 EGR3 FGFBP1 HSPA5 IFNA13 NPFFR2 PPFIA2 RBMXL2 ZNF267
Column: EMS117977-supplement-Supplementary_Data2.xlsx-6235_preselected_GeneSets-Unnamed_1237
Caption: run the final BubbleMap analysis, we used a total of 24 selected gene sets (**Supplementary Data 2**)

Genes (11): CAPS CDC7 ECT2 HAPLN2 HTRA2 MRPL28 NOL4 PCLO RCHY1 TAB3 VMO1
Column: EMS117977-supplement-Supplementary_Data2.xlsx-6235_preselected_GeneSets-Unnamed_1238
Caption: run the final BubbleMap analysis, we used a total of 24 selected gene sets (**Supplementary Data 2**)

Genes (8): ADIPOQ GRP KITLG OGDH PAK1 PREP SRRM4 ZMYM4
Column: EMS117977-supplement-Supplementary_Data2.xlsx-6235_preselected_GeneSets-Unnamed_1239
Caption: run the final BubbleMap analysis, we used a total of 24 selected gene sets (**Supplementary Data 2**)

Genes (9): ARHGEF5 C4orf17 FOXO4 H2BC3 HIVEP2 MILR1 MPP2 PALLD RXFP2
Column: EMS117977-supplement-Supplementary_Data2.xlsx-6235_preselected_GeneSets-Unnamed_1240
Caption: run the final BubbleMap analysis, we used a total of 24 selected gene sets (**Supplementary Data 2**)

Genes (9): ATXN3 CFAP53 CYP2U1 FUT9 HARS2 MAPK9 NR3C1 SNTG1 SOX14
Column: EMS117977-supplement-Supplementary_Data2.xlsx-6235_preselected_GeneSets-Unnamed_1241
Caption: run the final BubbleMap analysis, we used a total of 24 selected gene sets (**Supplementary Data 2**)

Genes (9): CCL4 CEMIP FIS1 GAR1 GRPR LDB1 MRPL27 PRKG1 RAB3C
Column: EMS117977-supplement-Supplementary_Data2.xlsx-6235_preselected_GeneSets-Unnamed_1242
Caption: run the final BubbleMap analysis, we used a total of 24 selected gene sets (**Supplementary Data 2**)

Genes (9): BAG6 DUT FBXL7 HIF1A PAK5 PCDH10 PDE3A SLC39A11 TMEM8B
Column: EMS117977-supplement-Supplementary_Data2.xlsx-6235_preselected_GeneSets-Unnamed_1243
Caption: run the final BubbleMap analysis, we used a total of 24 selected gene sets (**Supplementary Data 2**)

Genes (10): CD6 CRYBB2 ELAVL2 EMC6 GATM HLA-DOA LCOR NPY2R SLC39A13 TMEM121
Column: EMS117977-supplement-Supplementary_Data2.xlsx-6235_preselected_GeneSets-Unnamed_1244
Caption: run the final BubbleMap analysis, we used a total of 24 selected gene sets (**Supplementary Data 2**)

Genes (10): EIF4G1 ELAVL3 FOXJ1 MED16 PSME3IP1 PTH SERPINE1 SIRAL1 SLC25A35 STOX2
Column: EMS117977-supplement-Supplementary_Data2.xlsx-6235_preselected_GeneSets-Unnamed_1245
Caption: run the final BubbleMap analysis, we used a total of 24 selected gene sets (**Supplementary Data 2**)

Genes (10): ADCY2 ANKRD37 BGLAP CMKLR2 EIF4G2 FRMD5 NDUFAF4 NID2 PPP1R15A RAF1
Column: EMS117977-supplement-Supplementary_Data2.xlsx-6235_preselected_GeneSets-Unnamed_1246
Caption: run the final BubbleMap analysis, we used a total of 24 selected gene sets (**Supplementary Data 2**)

Genes (10): CCR7 CIDEA F11 INF2 POLR2H PRKCA PSME1 TMEM182 TMEM243 ZNF474
Column: EMS117977-supplement-Supplementary_Data2.xlsx-6235_preselected_GeneSets-Unnamed_1247
Caption: run the final BubbleMap analysis, we used a total of 24 selected gene sets (**Supplementary Data 2**)

Genes (9): DEUP1 MTX1 PDX1 PEG3 PSD RAB3C SLC9B2 SOST ZDHHC22
Column: EMS117977-supplement-Supplementary_Data2.xlsx-6235_preselected_GeneSets-Unnamed_1248
Caption: run the final BubbleMap analysis, we used a total of 24 selected gene sets (**Supplementary Data 2**)

Genes (10): CASP4 CEBPG EMC6 GJA10 GJB3 IGLL1 RASSF1 VTCN1 ZDHHC21 ZFYVE28
Column: EMS117977-supplement-Supplementary_Data2.xlsx-6235_preselected_GeneSets-Unnamed_1249
Caption: run the final BubbleMap analysis, we used a total of 24 selected gene sets (**Supplementary Data 2**)

Genes (10): AP2A1 C4orf50 CISD1 DLG1 DRC4 ETV1 NRK RASSF2 SCN1B TNFRSF25
Column: EMS117977-supplement-Supplementary_Data2.xlsx-6235_preselected_GeneSets-Unnamed_1250
Caption: run the final BubbleMap analysis, we used a total of 24 selected gene sets (**Supplementary Data 2**)

Genes (10): BCL6 CCL15 CCN2 DRC10 FES HOXA4 JAKMIP1 MTO1 PTCHD1 SPOCK2
Column: EMS117977-supplement-Supplementary_Data2.xlsx-6235_preselected_GeneSets-Unnamed_1251
Caption: run the final BubbleMap analysis, we used a total of 24 selected gene sets (**Supplementary Data 2**)

Genes (9): BLID CALD1 CFAP184 FLOT1 GNAI2 HTR2C PRKAA2 SLC25A22 TMEM270
Column: EMS117977-supplement-Supplementary_Data2.xlsx-6235_preselected_GeneSets-Unnamed_1252
Caption: run the final BubbleMap analysis, we used a total of 24 selected gene sets (**Supplementary Data 2**)

Genes (10): CASP1 DNAL4 ETV6 NANOS1 NKAP NR5A1 RNF112 SIAE SPATA19 ZNF518B
Column: EMS117977-supplement-Supplementary_Data2.xlsx-6235_preselected_GeneSets-Unnamed_1253
Caption: run the final BubbleMap analysis, we used a total of 24 selected gene sets (**Supplementary Data 2**)

Genes (10): CDC73 CTNND2 DCAF6 ELMOD2 FAM184B KCNA3 KIAA0513 SERHL2 TRIM6 TRIT1
Column: EMS117977-supplement-Supplementary_Data2.xlsx-6235_preselected_GeneSets-Unnamed_1254
Caption: run the final BubbleMap analysis, we used a total of 24 selected gene sets (**Supplementary Data 2**)

Genes (9): ABHD16A CCKAR CD19 CNTN2 CTNND1 DHFR2 FYCO1 POU1F1 PRKN
Column: EMS117977-supplement-Supplementary_Data2.xlsx-6235_preselected_GeneSets-Unnamed_1255
Caption: run the final BubbleMap analysis, we used a total of 24 selected gene sets (**Supplementary Data 2**)

Genes (10): C15orf62 CACNG1 CYFIP2 DHCR24 ETV5 NFIX PSMB11 RETNLB TPM2 UGDH
Column: EMS117977-supplement-Supplementary_Data2.xlsx-6235_preselected_GeneSets-Unnamed_1256
Caption: run the final BubbleMap analysis, we used a total of 24 selected gene sets (**Supplementary Data 2**)

Genes (10): APBA1 ARF3 BMP5 CPT1B CREB3 DBNDD2 GPT2 KCTD8 SCARF1 TNNC2
Column: EMS117977-supplement-Supplementary_Data2.xlsx-6235_preselected_GeneSets-Unnamed_1257
Caption: run the final BubbleMap analysis, we used a total of 24 selected gene sets (**Supplementary Data 2**)

Genes (10): ATP6V0D2 ETV4 GP5 NT5M PSMC2 SCARF1 SIX2 TNNC1 TPM3 UBA6
Column: EMS117977-supplement-Supplementary_Data2.xlsx-6235_preselected_GeneSets-Unnamed_1258
Caption: run the final BubbleMap analysis, we used a total of 24 selected gene sets (**Supplementary Data 2**)

Genes (10): CLIC5 GABBR1 IER5L LGR4 MLLT3 RGS2 RIOX2 SCARF2 SOWAHB TWIST1
Column: EMS117977-supplement-Supplementary_Data2.xlsx-6235_preselected_GeneSets-Unnamed_1259
Caption: run the final BubbleMap analysis, we used a total of 24 selected gene sets (**Supplementary Data 2**)

Genes (10): AGBL2 BCL9 CAPN1 CRACDL GSN HPGDS JAG1 PIP4K2B PSMA1 TPM3
Column: EMS117977-supplement-Supplementary_Data2.xlsx-6235_preselected_GeneSets-Unnamed_1260
Caption: run the final BubbleMap analysis, we used a total of 24 selected gene sets (**Supplementary Data 2**)

Genes (10): BNIP3L C5orf46 DRD2 GSTZ1 MTHFR PAWR RBFOX2 SI TSPAN5 ZEB2
Column: EMS117977-supplement-Supplementary_Data2.xlsx-6235_preselected_GeneSets-Unnamed_1261
Caption: run the final BubbleMap analysis, we used a total of 24 selected gene sets (**Supplementary Data 2**)

Genes (9): ASPA CXCL3 EML2 HMBS MIMS1 NLGN1 PSMA8 SH3GLB2 SLC39A8
Column: EMS117977-supplement-Supplementary_Data2.xlsx-6235_preselected_GeneSets-Unnamed_1262
Caption: run the final BubbleMap analysis, we used a total of 24 selected gene sets (**Supplementary Data 2**)

Genes (10): ANK1 ATIC CFAP299 CORO1A CXXC4 CYP26B1 EDA2R HSPG2 KLK8 RASGRP3
Column: EMS117977-supplement-Supplementary_Data2.xlsx-6235_preselected_GeneSets-Unnamed_1263
Caption: run the final BubbleMap analysis, we used a total of 24 selected gene sets (**Supplementary Data 2**)

Genes (10): ACADSB ANK2 BIRC6 GPRIN2 HAND2 LEF1 MYBPH PNP RAB12 TRH
Column: EMS117977-supplement-Supplementary_Data2.xlsx-6235_preselected_GeneSets-Unnamed_1264
Caption: run the final BubbleMap analysis, we used a total of 24 selected gene sets (**Supplementary Data 2**)

Genes (8): APCS B3GLCT EPX HADH HLA-DRB4 RASGRP2 SMG5 SNCG
Column: EMS117977-supplement-Supplementary_Data2.xlsx-6235_preselected_GeneSets-Unnamed_1265
Caption: run the final BubbleMap analysis, we used a total of 24 selected gene sets (**Supplementary Data 2**)

Genes (10): AAK1 ARSJ HAAO IL10 NLGN3 POU3F4 RDH14 SLAMF6 SPATA17 SPRR2A
Column: EMS117977-supplement-Supplementary_Data2.xlsx-6235_preselected_GeneSets-Unnamed_1266
Caption: run the final BubbleMap analysis, we used a total of 24 selected gene sets (**Supplementary Data 2**)

Genes (10): ARPC1A ECHS1 ENO2 HILPDA PDE5A PGM3 PSIP1 SPRR2B SUGCT SVOPL
Column: EMS117977-supplement-Supplementary_Data2.xlsx-6235_preselected_GeneSets-Unnamed_1267
Caption: run the final BubbleMap analysis, we used a total of 24 selected gene sets (**Supplementary Data 2**)

Genes (8): AKR7A2 COX11 KRT8 MPLKIP MSI1 NDNF TNFRSF1A TRIM38
Column: EMS117977-supplement-Supplementary_Data2.xlsx-6235_preselected_GeneSets-Unnamed_1268
Caption: run the final BubbleMap analysis, we used a total of 24 selected gene sets (**Supplementary Data 2**)

Genes (10): CSRP3 GABARAP IKBKE IMPACT INSR ISCA2 MPHOSPH6 PLCD4 PTH TRPC3
Column: EMS117977-supplement-Supplementary_Data2.xlsx-6235_preselected_GeneSets-Unnamed_1269
Caption: run the final BubbleMap analysis, we used a total of 24 selected gene sets (**Supplementary Data 2**)

Genes (10): CDH16 COQ10A CYP26B1 FKBP8 FREM3 NFKB1 RAB30 RGR RTN4RL2 SERPINF2
Column: EMS117977-supplement-Supplementary_Data2.xlsx-6235_preselected_GeneSets-Unnamed_1270
Caption: run the final BubbleMap analysis, we used a total of 24 selected gene sets (**Supplementary Data 2**)

Genes (10): CFAP61 CHAT CX3CL1 NADK2 POLH PPP1R12A PRKCB TNPO2 TOM1L2 TRIM61
Column: EMS117977-supplement-Supplementary_Data2.xlsx-6235_preselected_GeneSets-Unnamed_1271
Caption: run the final BubbleMap analysis, we used a total of 24 selected gene sets (**Supplementary Data 2**)

Genes (9): ARC ATP5F1B DDX60L MFSD6 PPP1R17 SLC35C1 SLC66A1 TNPO3 ZP3
Column: EMS117977-supplement-Supplementary_Data2.xlsx-6235_preselected_GeneSets-Unnamed_1272
Caption: run the final BubbleMap analysis, we used a total of 24 selected gene sets (**Supplementary Data 2**)

Genes (10): CCDC110 CHN1 EPO HPSE NDUFS4 POU3F2 PSMB9 SERPINI2 SRPK3 ZNF214
Column: EMS117977-supplement-Supplementary_Data2.xlsx-6235_preselected_GeneSets-Unnamed_1273
Caption: run the final BubbleMap analysis, we used a total of 24 selected gene sets (**Supplementary Data 2**)

Genes (8): ACVR2A CHN2 CNN1 CYLD DLL3 LRRK1 THPO TRIML2
Column: EMS117977-supplement-Supplementary_Data2.xlsx-6235_preselected_GeneSets-Unnamed_1274
Caption: run the final BubbleMap analysis, we used a total of 24 selected gene sets (**Supplementary Data 2**)

Genes (10): BAHD1 DLL1 DRC3 ENTPD2 GOT2 ING1 PLEKHG4B RHBDL2 RPS3 SMAP1
Column: EMS117977-supplement-Supplementary_Data2.xlsx-6235_preselected_GeneSets-Unnamed_1275
Caption: run the final BubbleMap analysis, we used a total of 24 selected gene sets (**Supplementary Data 2**)

Genes (9): ANKRD33B APBB2 ERF FZD7 HDAC11 INA MYOC NDUFB2 SLC46A3
Column: EMS117977-supplement-Supplementary_Data2.xlsx-6235_preselected_GeneSets-Unnamed_1276
Caption: run the final BubbleMap analysis, we used a total of 24 selected gene sets (**Supplementary Data 2**)

Genes (10): ACTB ACTC1 DPF1 HHEX NDUFAF5 OTULINL PLCB1 RPS27A TMEM53 TUBA1C
Column: EMS117977-supplement-Supplementary_Data2.xlsx-6235_preselected_GeneSets-Unnamed_1277
Caption: run the final BubbleMap analysis, we used a total of 24 selected gene sets (**Supplementary Data 2**)

Genes (9): ACTC1 FAM170A FBXL7 IFT88 MTFR1L PRDX1 RNF216 SELENOP VLDLR
Column: EMS117977-supplement-Supplementary_Data2.xlsx-6235_preselected_GeneSets-Unnamed_1278
Caption: run the final BubbleMap analysis, we used a total of 24 selected gene sets (**Supplementary Data 2**)

Genes (10): AKIRIN2 HSPB6 IFNAR1 KCNJ4 KRAS MS4A2 PDCD4 PTPRD SNCAIP SNX18
Column: EMS117977-supplement-Supplementary_Data2.xlsx-6235_preselected_GeneSets-Unnamed_1279
Caption: run the final BubbleMap analysis, we used a total of 24 selected gene sets (**Supplementary Data 2**)

Genes (9): CACNB3 FAT2 MBD5 MISP MMAA NDUFA7 PLXNA2 RASGRF2 TNXB
Column: EMS117977-supplement-Supplementary_Data2.xlsx-6235_preselected_GeneSets-Unnamed_1280
Caption: run the final BubbleMap analysis, we used a total of 24 selected gene sets (**Supplementary Data 2**)

Genes (9): DLL4 DTX1 FAM81B HHEX NDUFB1 PARP9 SLC22A12 SOX30 VAMP8
Column: EMS117977-supplement-Supplementary_Data2.xlsx-6235_preselected_GeneSets-Unnamed_1281
Caption: run the final BubbleMap analysis, we used a total of 24 selected gene sets (**Supplementary Data 2**)

Genes (9): ADO AMMECR1L GJA5 HSPB2 ICOSLG NPAS2 RGS19 RHOU WDR36
Column: EMS117977-supplement-Supplementary_Data2.xlsx-6235_preselected_GeneSets-Unnamed_1282
Caption: run the final BubbleMap analysis, we used a total of 24 selected gene sets (**Supplementary Data 2**)

Genes (10): BRSK2 COLEC12 DNASE1L3 F2RL1 MICU2 PLA2G2F PRKCD RGS13 SPARC TNFAIP8
Column: EMS117977-supplement-Supplementary_Data2.xlsx-6235_preselected_GeneSets-Unnamed_1283
Caption: run the final BubbleMap analysis, we used a total of 24 selected gene sets (**Supplementary Data 2**)

Genes (10): AMPD1 HSPB3 IL3 MAGED2 RGS14 SH3RF1 SLC22A11 SLC25A53 TNFRSF21 UCN
Column: EMS117977-supplement-Supplementary_Data2.xlsx-6235_preselected_GeneSets-Unnamed_1284
Caption: run the final BubbleMap analysis, we used a total of 24 selected gene sets (**Supplementary Data 2**)

Genes (10): DEFB103A MGST3 MROH9 MSRA PDLIM4 PLA2R1 PTGFRN SH2D6 STRN4 VIPR2
Column: EMS117977-supplement-Supplementary_Data2.xlsx-6235_preselected_GeneSets-Unnamed_1285
Caption: run the final BubbleMap analysis, we used a total of 24 selected gene sets (**Supplementary Data 2**)

Genes (10): BAALC CYP26C1 DRD2 DUSP7 FCRLB GATA1 GRHL3 HOXA7 IL4 RHOT2
Column: EMS117977-supplement-Supplementary_Data2.xlsx-6235_preselected_GeneSets-Unnamed_1286
Caption: run the final BubbleMap analysis, we used a total of 24 selected gene sets (**Supplementary Data 2**)

Genes (9): ASPNAT CAVIN1 FGR HMGCR MRPS10 PKD2L2 PLEKHG2 TOP1 UCP2
Column: EMS117977-supplement-Supplementary_Data2.xlsx-6235_preselected_GeneSets-Unnamed_1287
Caption: run the final BubbleMap analysis, we used a total of 24 selected gene sets (**Supplementary Data 2**)

Genes (10): ABL1 CPB2 CRYGC LMO1 MUC1 NLGN3 SP2 SPRR1A SYT16 WNT8A
Column: EMS117977-supplement-Supplementary_Data2.xlsx-6235_preselected_GeneSets-Unnamed_1288
Caption: run the final BubbleMap analysis, we used a total of 24 selected gene sets (**Supplementary Data 2**)

Genes (10): AGBL2 BCOR CCDC181 CCL18 DCDC1 FGF5 KCNA2 PSMD9 SLC4A9 SPRR1A
Column: EMS117977-supplement-Supplementary_Data2.xlsx-6235_preselected_GeneSets-Unnamed_1289
Caption: run the final BubbleMap analysis, we used a total of 24 selected gene sets (**Supplementary Data 2**)

Genes (8): CD109 CHPF COL2A1 DPEP1 KCNN3 PRKACB TRPT1 WDR49
Column: EMS117977-supplement-Supplementary_Data2.xlsx-6235_preselected_GeneSets-Unnamed_1290
Caption: run the final BubbleMap analysis, we used a total of 24 selected gene sets (**Supplementary Data 2**)

Paper: PMC7610367 (part 40 of 42)
